Paper: PMC13708680
Gene lists read by software from the paper's tables and supplementary files (Rummagene). Names were converted to human gene symbols, whatever the organism studied; row order is not kept.

Column: v1.xml-Table_1-No
Genes (10): F11, F7, F8, F10, F3, F9, F12, F2, ATP5PF, F5
